Paper: PMC7788826
Gene lists read by software from the paper's tables and supplementary files (Rummagene). Names were converted to human gene symbols, whatever the organism studied; row order is not kept.

Column: 12864_2020_7186_MOESM7_ESM.xlsx-s7-associated_gene
Caption: enriched for two KEGG pathways, “ECM-receptor interaction” and “Regulation of actin cytoskeleton” (Additional File **7**)  Additional file 7 Table S5 GO enrichment for cell DMCs. Table S6 KEGG enrichment for cell DMCs. Table S7 List of imprinted genes and regions from multiple studies. Table S8 Linear modelling results of repetitive element methylation and cell type. Table S9 600 reference probes for cell deconvolution for term/third trimester. Table S10 600 reference probes for cell deconvolution for first trimester. Table S11 Performance metrics for deconvolution algorithms on in-silico mixtures. Table S12 Statistical testing results for cell composition versus sex, ethnicity, and gestational age. Each cell type proportion was tested against each sample variable
Genes (141): KLHL1, ST8SIA1, PRMT2, RGMA, GLIS3, TNR, SPHKAP, GRID2, SIX2, TBC1D30, G0S2, CD83, COL26A1, WDR27, PTCHD3, ACOT11, ZNF354C, NYAP1, RB1, JAKMIP1, NPY, C1orf216, RNF141, KRABD3, ZNF597, EPHA10, NDN, RAB7A, CACNA1C, FRMD3, CCDC71L, PACS2, CLEC3A, ERLIN2, HECW1, LIAT1, MEST, DIRAS3, TRAPPC9, PISD, HTR5A, TMEM247, IGF1R, SPRN, DCAF10, CCM2L, FAM50B, CACNA1E, GADL1, NAV2, ARVCF, AKR7A3, GAL, FAM149A, ITGA8, KCTD17, MELTF, LIN28B, SLC30A3, CHD7, SIAH1, SVOPL, EXD3, C6orf47, MAPK8IP1, SCIN, R3HCC1, ART5, FGF8, TIGAR, DNAH7, MCCC1, RPN1, GRM2, PLG, DNAJB5, DLEU7, INPP5F, ZNF385D, CACNA1A, PEG3, SNU13, TAF4, TMPRSS3, PCSK9, FAM20A, ZNF629, CMTM3, FDFT1, NAP1L5, TNFRSF11A, PDE4D, ZDBF2, DENND3, JMJD1C, PLAGL1, SFRP2, ZNF396, RASGRF1, PRDM11, N4BP2L1, MDGA1, RHOBTB3, NDRG4, LRRK1, KCNQ1, RAPGEF5, AGBL3, MOCS1, BANK1, IL12RB2, TET3, DNMT1, FGF12, CYP2E1, DPP6, RNF144B, PTK2B, MAGEL2, ANO8, ZC3H12C, FGF14, C3orf62, GET1, CACNA1I, ZFP90, MLKL, ZNF763, NRL, IGF2, PTGDR, GRB10, HGF, SORD, THAP3, ZNF331, L3MBTL1, IGF2R, CYP24A1, GNAS, SNRPN
